Paper: PMC12305792
Gene lists read by software from the paper's tables and supplementary files (Rummagene). Names were converted to human gene symbols, whatever the organism studied; row order is not kept.

Column: AMS-21-3-168973.nxml-Table_2-KIRC_DEGs
Genes (11): TNFRSF4, ANXA2R, AP3B2, SERPINB13, SAMD3, CERS3, COL4A5, TMEM117, ETNK2, PRRT2, ATG16L2

Column: AMS-21-3-168973.nxml-Table_2-KIRP_DEGs
Genes (20): ASAP2, CEMIP, CRYAB, NR2F1, TBX2, BOC, MEIS3, KCNK15, TNFSF4, TMEM204, CIT, RASD1, DNM1, DMD, RASGRF2, SMYD3, THY1, GNAL, PCDH1, CLIP4

Column: AMS-21-3-168973.nxml-Table_2-LUAD_DEGs
Genes (19): FLRT3, NR1H4, NPR1, NEK11, FGB, ACY3, KRTAP5-1, HMGB3, DZIP1, DDIT4L, HAGHL, SFRP1, KCNJ16, RASGEF1A, DOK5, ZNF185, FAM53A, GALNT14, ZNF239
